Gene lists read by software from the paper's tables and supplementary files (Rummagene). Names were converted to human gene symbols, whatever the organism studied; row order is not kept.

Genes (6): CD19 CD38 IL6 TNFRSF13B TNFRSF17 TNFSF13B
Column: fimmu-15-1404191.nxml-Table_1-Target

Paper: PMC11187261
